Source: Rummagene, which extracts columns of genes from supplementary tables. Genes are given as human symbols even where the study used another organism, and not in the table's order.

Genes (338): RAP2A, MGAT5B, TMX3, DLEU7, PRMT8, ADAMTS10, ENO2, VLDLR, SLC1A1, REXO1, VAT1, TIMM29, ARG2, TSPAN9, CFAP410, ABRAXAS2, GCHFR, FTSJ1, WASF3, TESMIN, ALG8, LRRC10B, ZSCAN1, FXYD2, API5, CDH7, PITPNM3, FOXRED2, PRDM12, PTPRO, KCNJ6, GOLGA8H, PENK, VAC14, CHP1, SGSH, SERPIND1, INTS6, NDRG4, KLHL1, DUT, RAD51D, P3H3, FAM168A, RS1, TRIB3, RRP7A, HK1, SCN2B, ESCO1, GINS3, ZNF529, MUC6, TUNAR, SPTY2D1, PIANP, CKAP5, ACTN1, MEIS3, SMIM10L2A, GEMIN4, ZNF592, EXOSC6, CRB3, ARIH1, ZNF682, TRIP11, SYS1, SLC4A8, UBE2G1, ADNP2, MYZAP, BCL11B, EARS2, MBTPS2, OTUD5, ZNF77, PDZD8, AP1S2, TSLIG3B, DLGAP4, SHF, AKAP8, DOK4, CABP1, C17orf75, NRBF2, ZIK1, BRSK2, PTRH2, FBXO33, PHLDA2, GNG13, GABRA5, METTL1, RCOR2, ANAPC7, HS3ST3B1, ZBTB25, LRRC57, PCSK1N, TUSC1, ELK3, ANO5, KDM8, ITIH2, DHRS2, ZMYM3, COPB1, GART, PSPC1, TLCD3B, BBIP1, SMG8, FBXW5, ZFYVE27, LBHD2, PALM, DEF8, REXO5, TENM4, CSTF2, HES7, HNRNPL, DDRGK1, GAS7, ARSG, CCNE1, ICAM5, DIAPH2, PPP1R13B, CANT1, IPO4, FBXL16, POLR1E, RTN1, POLR3B, NPAS4, WDR25, CDH22, GNPNAT1, ARHGDIG, RSPH14, GDAP1L1, DCAF4, INSM1, CYP24A1, ZFTA, FIGNL2, ZC3H7A, CCR10, ARHGAP44, CREBL2, PKIG, TUBG2, NUP50, SHD, USP31, SPOCK2, DDA1, ARNT2, KITLG, PPP5C, MOCS3, FGD1, IPO7, PANK2, DLK1, KRTAP5-7, DDX54, SORCS3, SPRY3, SKA3, TMEM106C, RPS6KA4, SLK, PLPPR3, PIM2, PNCK, PDXDC1, KBTBD3, MAGED4B, SULT1A2, ZNF780A, GABRQ, NRSN2, RASL10A, HCN2, ATP6V1G1, SHC2, PWWP2B, RNF26, LHB, SAMD10, NLGN2, CHGA, RAB26, SLC6A4, SLC9A7, VAT1L, ZNF671, TCEAL1, C14orf132, UBE2Z, SH3KBP1, ARVCF, INHBC, SSTR1, RSPO4, ZNF597, CSNK1G2, STIP1, NXPH3, SEC61A2, CDCA5, UROS, KRABD4, ADAD2, IGHMBP2, ZFP90, SLC22A17, KCNH4, BORCS5, LRRC37B, SLC25A15, RASGRP2, DPF1, RTL1, MAGEC3, RPP25, RIC3, ANKRD24, ZNF154, DPAGT1, TNFRSF11A, ENDOV, DLG3, NLE1, OBI1, FGF14, PPTC7, NECAB3, PRDM4, PLD6, ESYT1, LPCAT4, MARS1, ARMC7, ZNF25, CDH2, FBXL15, PDK3, CPLX3, NIN, EEF2, TOM1L1, RRAD, RLIM, FBXL20, MGAT3, SEPTIN6, PEAK1, ZNF778, DENND1A, SLC37A1, ERICH5, ANKLE2, VSTM2L, TLE4, AKAP10, TCEA2, MEIS2, SIRPA, PLEKHD1, DCAF12L2, FHL1, GALNT9, SLC27A4, PIP5K1C, SYNJ1, THAP11, IRGQ, VAPA, TOR1A, LSM14B, CCDC6, MMP24OS, IGFBP6, LHX6, B4GAT1, ZNF835, CDT1, MAP2K4, NALCN, PGAP6, RORA, WASHC2A, RDH13, LIAT1, ZNF559-ZNF177, PEX26, FMNL1, ZNF324B, PAK5, ATP8A2, CNMD, HTR2A, ARL4D, GLE1, ADRA1D, FKBP4, RPUSD4, FIBCD1, TOMM34, PRPSAP1, ZNF410, HDIP1, BEGAIN, BECN1, LTK, NIP7, NNAT, NMRK2, PRUNE2, FAM120A, ZNF575, LRRC28, ZNF875, PAK3, ZNF667, CCDC144A, SLC25A14, LSM12, MEI1, SRPRA, GOLGA2, CHM, WDR76
Column: elife-70779-fig8-data2.xlsx-Raw_enrichment_results-Unnamed_348
Caption: of the adjusted p-value of each term. See also Figure 8—source data 1 and **Figure 8—source data 2**  Enrichment results of the genes in the consensus module (colored ‘turquoise’)

Genes (346): RADX, RTF1, ZNF365, AP1B1, ACOT9, RASGRP1, UBE2O, PVALB, PLEKHA5, SENP3, FGF9, ZNF48, KIF5A, VPS51, PEG3, PCDH8, FITM2, MIEF1, POLE, DIAPH2, ATOH7, IFT38, ASPG, HECTD4, MMP24, MAP2K4, TACR2, FGF14, TAB3, SS18L1, KCND1, PARP11, SRXN1, ZNHIT2, RIOX1, RDH11, ARVCF, SSTR2, SULT1A1, CA4, CDC123, GRIPAP1, NEUROD2, DTWD1, GLOD4, USP35, FBXO10, CNTNAP1, CDK17, LYSMD4, ULK3, GGA3, TIMM8A, PLD6, TPTE2, GGT7, CDH3, RSL1D1, ELAC2, TRUB2, RITA1, CCDC177, ATCAY, VAMP2, TCEA2, TK1, GPR19, ASGR1, INHBE, GMPR2, ZNF587B, SART3, ARHGAP44, PRMT8, PLPP7, ATP23, LIN7B, HSP90AA1, SEC23A, ZMYM3, NAPG, SRPRA, TMEM268, CREBL2, RIMS4, CARS1, BTBD2, SNAP29, WFDC1, KCNB1, C2CD4C, EIF5, GNAZ, MICU1, ATP6V0A1, CSTF2T, KATNB1, CACNA1H, ASAH2B, OCRL, DOK5, CTR9, ZNF658, IDH3A, MAN1B1, ANKEF1, SPTB, C10orf95, RHOV, PDZD4, PELI3, NRXN2, TMX3, ZNF324, NONO, HDAC5, LHX2, RBP5, SLITRK4, EPS8L1, VRK1, PWWP3B, ZNF33A, VPS53, TPCN2, DNAAF9, SKA3, C19orf73, FOXRED1, CDKN3, GAREM1, KCNV2, CACUL1, PIGQ, WDR4, AP1G2, CDYL2, IGHMBP2, USP20, FANCF, PTMS, RNASEH2B, FLCN, COQ6, MAP4K2, ALG12, AZU1, TFE3, SLC5A3, ADRA1D, BBS4, CYP46A1, SHOC2, GALNT16, TMEM25, MOB2, GSKIP, RRN3, NETO2, USP2, AARS1, AP2B1, TLE6, SLC29A2, SYT7, COL2A1, ZNF426, KCNN4, TBC1D16, CBFA2T3, SUMO3, MPP3, ALPK3, SREBF2, OTUD5, SLC26A11, CDH7, LINGO1, ADAM12, SLC9A6, SFRP5, DNAJC28, PTGES3L, CELF2, IPO5, DBNDD1, ZNF569, LRFN1, TRIM69, ARHGAP36, C2CD2L, PNMA8C, SYNDIG1, HERC1, AFG2B, FGF22, ARHGEF17, MBTPS2, GSPT1, ZNF626, PCDH19, VPS13A, GOT2, HAUS2, BEGAIN, NLE1, XRCC1, GSTO2, TTC9B, GLE1, USP12, RAB6A, TSHZ3, ATP9A, ZSWIM9, IFNAR1, FSD1, MAGEE1, ZNF287, KLF16, TRIM9, LGMN, SYS1, GSG1L, RIC8B, ZSCAN18, WFDC2, EXOSC2, SPINDOC, NF1, TTI1, MYG1, ZNF382, KLHL13, SORCS1, LMO1, NUDT4, SCRT2, MAP3K14, PRNP, CDK16, ITFG2, UBE2I, IGSF22, CES3, PGAP6, PNMA3, ZNF169, NPTX1, CASKIN1, GDPD1, GPR173, PLPP6, CAMKK2, UBFD1, CRYM, MAGED2, PACSIN2, ANKRD42, FRMD3, CARMIL3, MISP, EDC4, TEX30, ZNF559-ZNF177, RMC1, ALOX15, PRDM15, SCG5, MAP7D2, ZBTB45, SMARCA4, SLITRK1, SPOP, COX11, BPNT2, SPINT2, RBBP7, CPNE7, ZBTB7A, PLAA, RPAP1, MADCAM1, FDX2, SCN8A, EARS2, RNF41, CEMIP, KBTBD6, GJD2, AP1M1, HSD17B12, USP11, PPTC7, TANGO2, ACVR1B, SLC35A2, LRFN5, SLC38A6, POP1, GTPBP3, NDFIP2, SPRED1, DUSP3, SUCLA2, MOAP1, DACH1, KAT7, KCNJ12, SHD, TERF2, TOLLIP, ACP2, FXR2, FLRT1, RTL5, SPTAN1, GABRG3, TUBB4A, LDOC1, ALDH1A2, EBP, RTTN, TMC2, CALCA, RHOT1, TMEM272, VSTM2L, ZNF470, FXYD6, RBM18, PSMD11, RBM11, AASDHPPT, GNB3, CCR10, CALB2, NDRG3, DLK1, CDK8, UPF3B, INPP5A, TMEM74B, ZNF530, KCNK4, SCAMP5
Column: elife-70779-fig8-data2.xlsx-Raw_enrichment_results-Unnamed_349
Caption: of the adjusted p-value of each term. See also Figure 8—source data 1 and **Figure 8—source data 2**  Enrichment results of the genes in the consensus module (colored ‘turquoise’)

Genes (340): FBXO22, SPC24, MED9, UBFD1, INTS6, B4GALT5, PIP5K1B, ZNHIT2, ABTB3, SLC39A9, ZNF430, PIP4K2C, PARP11, SLC32A1, CLCN7, CLSTN3, MOAP1, PKIG, COG1, AP3D1, EIF1AX, PALM, POMT1, PDZD9, DNAJA1, TANGO2, UBQLN1, SCN4B, FHL1, CDK5R1, DOK6, CNTNAP1, NONO, GUCY1A2, USB1, NDEL1, RUNDC1, TANGO6, EIF2S3, TLNRD1, CD274, EFNB2, BCAS3, BCL11B, ZNF821, DPP3, ACTN1, SLX9, RPH3A, FAM241B, SLC23A2, TOMM5, MMD, ZNF134, SACS, TMPRSS6, PIGQ, XK, WDR4, NPAS4, DCTN5, GEMIN4, TMX3, EFNB3, CALCOCO1, YWHAB, PNMA6A, CREB3L3, PLBD2, CAMSAP3, CAPN1, LNX2, RHOT1, HSP90AA1, WDR44, ARCN1, TSPYL2, EPS15L1, COX10, SH3KBP1, RNF113A, BEAN1, EGR2, RAB40C, GLTPD2, ZNF33B, EXOSC6, ERCC6L2, SLITRK5, RHBDL3, FAM219B, SELENOV, GRIN1, RYR1, ENDOV, GRB2, ATRX, CDKN1B, BAIAP3, HROB, MEAK7, VAT1, ZNF584, STK24, MLST8, TMEM62, CHMP1B, USP11, ZNF689, MARK2, ATP7B, MTHFD1, OLFM4, NRIP2, MRM3, GPX2, L1CAM, THY1, PFKM, FAM117A, CAMK1D, ADGRA1, CPNE6, TSLIG3B, GSS, SLC17A7, PKNOX1, MED16, INSC, LIPC, FLCN, SNAP25, APAF1, IL34, SNPH, MPHOSPH8, MZT1, GLA, FOXRED1, SORCS3, P4HA3, HRH3, OTUD5, HCN2, RTL5, CITED1, SORD, STK26, TRIM66, CSTF2, RPTOR, NLK, ASTN2, ACOT4, ZNF222, PLPPR3, DLG4, NTRK3, INSYN2A, DLK1, GPR107, ZNF778, DUSP8, NALF1, KCND1, CUX2, ZNF540, FIBCD1, VSTM2L, SPAG4, SHISA9, ZNF567, GNPNAT1, ZIK1, SCAI, EIF4G2, COASY, SLITRK1, ACVR1B, KBTBD7, CMIP, PYGB, TAMALIN, CBLN2, CTSA, VPS18, TTLL12, VPS39, MARS1, IDH3A, ZNF814, HCN4, BRSK2, SVIP, MDGA2, NIPAL2, LIN52, NEFH, EML1, LYPD5, RASGRP2, ADCY9, MAP1S, TRMT61A, WFDC2, SLC68A1, USP51, SEC61A2, SMIM17, XPNPEP1, ZNF74, GOLGA7B, GPR162, PANX2, CCND2, SPATA2L, TGM1, VRK1, DNAJC28, TRPC5, DLG2, CRABP1, FAM110B, DAGLA, MCU, BCR, SHC2, TMEM191C, TLE5, ADRA2A, FXR2, PPP2R5B, SGSH, MADD, TNFRSF13C, MEIS2, PDK2, STIP1, PTPN5, SLC16A7, PIN1, ARHGDIG, NRSN2, ATRN, PDE4A, EIF3A, TPCN2, ZER1, GRIN2D, FSD1, GABPB1, PPP1R16B, TMEM179, GID4, ESRP2, USP25, SLC30A4, FGF9, GCH1, NOP56, ELK1, SLC25A17, CD99L2, CES4A, CPT1C, MXRA7, ZNF839, FAM110A, NUDT15, PNMA8A, FHIP1B, ABCG4, GART, RABGAP1, ASXL3, CORO1C, N4BP1, MRPL42, ZFP64, TLE4, PGAM5, PGS1, RNF34, CATSPERZ, EIF3C, PGAP3, DCAF11, USP12, G6PC3, CSNK1G2, TBC1D8B, GPR176, FMN1, SIM2, WDR45, MED6, ZBTB7A, SCRT2, LOC102724594, USP5, TSPAN18, UBR7, ARHGAP44, FAM168A, RASL10B, FBXO33, CCNP, TFE3, GPC3, CABYR, YPEL2, GRIPAP1, SLITRK4, TIPE1, CDC123, ST8SIA1, DOC2B, CSNK1G1, MPP3, CRHR1, SLC27A4, ANKRD27, CSTF2T, ITPKA, ANKRD52, KIRREL3, NRIP3, SPTAN1, GSPT1, CDS2, KCNE2, FAM209B, SLC25A16, ANO1, SLC1A1, SULT1A2, PPP6R1, ABCC1, DKK1, ENTREP2
Column: elife-70779-fig8-data2.xlsx-Raw_enrichment_results-Unnamed_350
Caption: of the adjusted p-value of each term. See also Figure 8—source data 1 and **Figure 8—source data 2**  Enrichment results of the genes in the consensus module (colored ‘turquoise’)

Genes (334): POMT1, DCAF11, KDM2B, DNAAF2, RLIM, UBXN2B, ACOT8, HPRT1, RAB3D, ESRRA, MMP15, ZWINT, RABGGTA, GNA11, RAE1, COL13A1, PTPRT, ANKS1B, TAMALIN, MTRF1, CBLN1, PSMD7, CYP46A1, ZNF223, SARM1, NRBF2, TTI1, KRTAP5-7, GART, CHAC1, GALNT18, SLITRK5, MISP, TIMM8A, EEF2K, LTK, PGAP6, RCOR2, SIM2, TIMM22, STRBP, TMEM132E, ENO2, GRK5, MAGIX, SORCS1, BCAS4, CCDC120, TSPAN7, TFE3, VSTM2B, ADARB1, EIF2AK4, KCNK15, ANKRD24, HS3ST3B1, TP53I11, PNMA8B, LPCAT4, AARS1, KLF5, ZNF324B, B9D2, CYP24A1, WDR44, CCND2, SMNDC1, GALNT16, RNF208, RORA, TP53RK, PDK3, POLRMT, PTPRE, JMJD6, RHBDL1, MMP24, GLE1, RAI1, HAS3, ZNF235, TSC22D3, SYNDIG1L, P3H3, PLPP6, RHNO1, DNAJA4, MPPE1, SVOP, CDH13, MAMLD1, ZNF772, GPATCH1, TRIM32, ARMCX1, SULT1A1, MAPK8IP3, TIMP2, PDE2A, ADISSP, PLEKHD1, MINK1, VTI1A, PLCXD1, DLGAP4, FLT3, C17orf75, PGBDF, TMPRSS9, LURAP1L, PTGR3, ARFIP2, NRIP3, PSMD11, CPNE7, EVPL, CPAP, NPTN, SUGT1, RAB37, LIAT1, PNMA6F, SPRING1, DOK6, DKK1, CHRNA7, ZSCAN18, LRFN5, CHAF1B, CDKN2D, CBX5, SNAPC2, TMEM74B, BOLA2, GDI1, SEPTIN3, TIGD3, LSM12, FEN1, LRRC57, CEP170B, ASB2, ZNF585A, R3HDM4, METTL15, PABIR1, EVL, PTPRA, KCNK4, PGM2L1, CNKSR2, LRRC37A, C11orf58, GRIPAP1, ST13, IFITM10, CHP2, U2AF1, ANO1, SHFL, ZER1, ZBTB25, PKNOX1, VPREB3, MLX, BRAP, RAB6A, NIPSNAP1, FBXO34, GRIK4, SHBG, NR4A1, HLCS, ARHGEF25, EXOSC3, MED9, TIRAP, SLC2A14, PCCA, ATP7B, PGK1, TIGAR, PIP4K2C, NALF1, CRTAC1, YBX2, CAMK1D, SIRPA, ZNF628, RMI1, CHGB, GMPR2, SSTR3, RAPGEF1, BCL11B, DPF1, CDS2, DNAJC9, PPP1R9B, CORO7, CS, DYRK1B, PNMA1, DMXL2, LRRC36, KNDC1, FAM234B, PELI3, CITED1, KLHL1, ZNF551, CCDC3, HSP90AA1, DET1, RASGRF1, FAM110A, MRTFB, SYN1, GPHN, BAIAP2, NRG4, FRMD3, HDAC5, LIG4, PLA2G15, NCAM2, TRIB3, BTBD2, TASP1, GABRQ, ALKBH8, RASL11A, BMS1, PIF1, DCTN5, TAFA2, NRIP1, KCNJ1, CCNDBP1, VAC14, SULT4A1, FSIP1, ZDHHC24, HSPA5, ZNF630, UBXN6, KAT7, STARD5, ACTR1A, KCNS2, C1GALT1C1, CMTM1, HS6ST3, AQP7, ZNF367, AMDHD1, CDC123, IQSEC2, TLK2, SCN2B, CDCA5, MOB2, CHIC1, RPP25, TINCR, TMUB2, CDKN3, MYH10, PRMT1, PPP1R37, SHISA9, ANKLE2, CTR9, RAB40C, SPRED1, ACTR5, MAP4K2, KLHL22, CELF1, ZCCHC12, ARL4D, DUOX2, CFAP119, MED16, PSPC1, MSL1, GID8, KCNS1, TAF4B, LDOC1, NCS1, MAPK1, BCAT1, KCNAB3, DDX6, MAPRE2, DTX1, SYTL2, TRAF3, XKR7, PTGES3L, ZNF134, SLC26A11, PGP, VAT1, MRM1, CCDC184, NETO1, SHD, FANCA, CA4, MED26, PRDM4, TTC9, DGKE, SCARF2, RNF26, DUT, DRG2, USP10, CAPN1, DDX21, ZDHHC13, MPND, FNDC3A, CAPN12, TBC1D13, KCNC3, UBQLN2, INSL3, UNC79, CYTH2, MADCAM1, BAG5
Column: elife-70779-fig8-data2.xlsx-Raw_enrichment_results-Unnamed_351
Caption: of the adjusted p-value of each term. See also Figure 8—source data 1 and **Figure 8—source data 2**  Enrichment results of the genes in the consensus module (colored ‘turquoise’)

Genes (334): INPP5F, ZBTB45, NALCN, NDUFA9, NELL1, TMC2, THOP1, AGTPBP1, GALK2, FBXL16, MAGEC3, MTFMT, TMEM25, GIT2, PCBP3, PARN, ZNF544, ELK1, RAPGEF1, SIM2, CCDC3, SRXN1, POLR3E, MEIOB, FGF22, DENND1A, TM7SF3, SYP, ZNF551, TM9SF4, APBA1, FLRT1, ZNF286A, TIMM10B, TOP1, ASB2, RRP1B, CDADC1, RUNDC1, DOLK, AMN, CTSD, ZWINT, CBX8, ME3, SULF2, RHOF, HNRNPL, CACNB3, GLA, ESRRB, TRO, RBP5, ZNF653, LRP3, LNX2, WDHD1, SFXN2, CALB2, HAUS2, C19orf12, TRAF3, CALM3, RIMS4, TMED3, KCNA4, CD226, AKAP1, GRIN2B, CDC25B, MAP3K9, CNMD, ARMCX2, LZTS3, G6PC3, HSD11B1L, PLPPR3, SPATA2L, UNC119, OTUB1, MAP2K4, FAM161B, CDK17, CD274, MTUS2, FADS6, CHTF8, CFAP20, CCDC177, ARL4D, UCHL3, XPNPEP1, MZT1, UBL4A, INO80C, RAB40C, KCNN1, METTL2A, DEGS2, NPIPB12, APOOL, SDCBP, CBLN4, PPP1R13B, PRKCB, RNFT2, EIF2S1, ZNF574, ATF5, TBC1D13, AQP3, TTC19, RETREG3, TRMT6, BRINP1, PDK2, L3MBTL2, WSCD2, ACSL4, XYLT2, PRDM11, TIGD3, ZNF830, ASMTL, PARP11, AHNAK2, CA7, PGRMC1, R3HDM4, MFSD11, SPINT2, ATP6AP2, RTF1, VWA8, PMEPA1, ZFP92, OTUB2, NCR3LG1, CYP46A1, SLC66A2, MAP3K10, NOP9, FSIP1, SHANK2, EFNB3, PVALEF, HABP4, DHRS11, PDXP, CAMTA2, GID4, USP47, ARHGEF25, PRRG3, EIF4G2, ATXN7L3, FAHD1, CA12, DZIP1, SC5D, PCSK2, SPIN3, IPO4, NR4A1, CABIN1, DUSP5, TUBGCP4, DUSP8, ICAM5, ENDOV, DUSP3, ALG11, CTSA, KRTAP5-8, PPP1R1A, PPP2R5B, TMEM266, VAC14, CTSF, ZNF134, SLC39A9, ALOXE3, PSMD11, SLC7A6, FBXL19, KRT86, KIAA0513, TMEM38A, ALKBH5, TOMM40, SHANK1, ZNF229, DYRK1A, CHGB, KCNG2, SPTAN1, DNAJA3, KLHDC2, USP25, SPIRE2, EBF3, RET, RNPS1, PGK1, NECAB2, RPAP1, NLGN2, TTC3, UBE2D1, PPME1, PI4KA, LIN7B, CRK, IRS2, RNF113A, SKA3, SLC12A6, GALR2, OXGR1, DCAF10, PPM1H, SIRPA, MEX3B, CHRDL2, ARHGEF17, RPS6KA4, PSPC1, TBC1D25, SPAG4, IPO7, WNT3, SCAMP5, HCN2, RNF6, SLC35F4, GLG1, HEATR3, DCLRE1A, TMEM74B, SOCS7, KIFBP, CAMK1D, RPH3A, TAB3, XIAP, SRSF6, ADNP, AFG3L2, KCTD1, EIF2AK4, FERRY3, USP5, CYSRT1, NPIPA9, TFE3, CDK5R1, CYB561, FANCM, VPS53, TUBGCP2, RRP7A, WDR45, MAGEE1, VPS51, ZNF875, CNNM1, KISS1R, MARK4, KLHL34, AIFM2, SULT1A4, CACNA1F, FOXJ2, FZR1, TOM1L2, ELAVL1, CD276, UBQLN1, ZDHHC21, BEGAIN, DISP2, ZNF280B, PNCK, U2AF1, SLC25A45, YPEL4, CATSPERZ, SLC32A1, CRABP1, PABPC1L2B, CCDC106, ATOH7, CARM1, SPRYD4, PNPLA5, AKAP5, MPND, SHD, ZSCAN29, PABIR2, CHRNA4, MAPKAP1, HMCN2, PLBD2, DOP1B, FDX2, OPTN, INCENP, SLC37A4, MRPS16, RNF215, SETX, SLC30A4, BLTP3B, SEMA6B, RAPGEFL1, HSD11B2, KIRREL3, USP2, GJD2, ELMOD1, SCRT2, UBXN6, PIGT, ZNF671, AP3D1, HUNK, MESP1, LBHD2, DPP3, YWHAZ, LYSMD2, ATP8A2, DSN1
Column: elife-70779-fig8-data2.xlsx-Raw_enrichment_results-Unnamed_352
Caption: of the adjusted p-value of each term. See also Figure 8—source data 1 and **Figure 8—source data 2**  Enrichment results of the genes in the consensus module (colored ‘turquoise’)

Genes (337): ZNF582, ZNF711, TMEM62, ARSL, SLC27A2, R3HDM4, EPOP, PTCHD1, ZER1, ZNRF1, LRRC20, C19orf73, IPO5, PRMT7, PPP1R9B, GABRQ, DOLK, ARHGEF7, TMEM132E, VPS39, TIPE1, KCNJ11, OSBP2, ZKSCAN2, ZNF706, GALR1, CDK5R1, HSPA14, TP53RK, RNF157, NBR1, IRF2BPL, PDXK, CPEB1, RABGGTA, PALM, TOX3, KRT86, SETX, KISS1R, GRM5, GPRASP1, SLC66A2, MAFG, WFDC2, DAPK1, DUSP5, CCDC120, STIP1, FGF14, DRG2, XK, LBHD2, CDIN1, FBXW2, THY1, PHLPP2, RAD51D, CHORDC1, ZNF587B, APAF1, PDZD4, CAPN1, RILP, PHLDA2, XRRA1, PTPRT, SYNGR3, C11orf68, PNCK, TP53AIP1, CTXN2, DACT3, MPP3, FAM168A, CDK8, PANK2, CLSTN3, IGSF5, ADAMTS5, TSC1, OTUB2, VAPB, ATRX, MINAR1, FREM1, CEP76, NOP56, TMEM74B, CDR2, FKBP11, RBM20, PTPA, DUSP3, GALNT8, SGSH, PPP1R3F, SLC25A45, UPB1, RMI1, SLC7A1, RAD51AP1, DCX, RASGEF1A, XIAP, CLP1, ZNF526, ITPKA, DDRGK1, MED21, B3GNT4, CDKN2D, TMEM229B, RNF43, FAM110A, PVALEF, L3MBTL1, ACE, PLEKHD1, YIPF2, NOL6, WARS1, HLCS, CENPV, ERCC2, MAGIX, CDH2, MBTPS2, LPCAT4, GPR176, SLC8A3, MGAT5B, TCF25, NYNRIN, FSCN2, POLR2A, CCNE1, ABCA3, STXBP6, BUB1B, KRABD4, MFSD12, GNG7, PTGIS, MPPED2, ARMH4, LEO1, OPTN, HRK, TACC2, ASS1, NRXN2, KRT17, KRTAP5-1, ZFP3, VCPKMT, TDRD9, PPP3CB, DCAF12L2, BMP2, HES7, SLC38A8, MAMDC2, UTP14C, CDCA5, NSMAF, YWHAB, HDAC5, ZNF554, CCND2, SPRING1, DUSP14, GLOD4, SEC23B, COL6A1, SLC9A5, RGS6, UBE2D1, SIM2, ASPDH, SYP, MOSPD1, MIEF2, ARCN1, AS3MT, EML1, ZNF317, MEIOC, HK1, SRC, SPTB, TRMT6, EBP, COQ6, PABPC1L2A, LHX2, ZDHHC24, CSNK2A2, RRAD, TTC19, CTR9, ARHGEF17, PCDH8, MESP2, ZCCHC3, TMOD1, CLPTM1, TUBG1, LURAP1L, STX1B, HERC1, SIN3B, MAZ, TRUB1, ERVK3-1, ESYT1, ALDH1B1, TLK2, KLK5, CACNG3, ANO5, ATP2A2, KRT81, CARMIL2, GNG13, RPA1, LONP1, SLITRK4, CDIP1, GNAZ, SLC35F4, DKK3, GALR3, PEAK1, RASGRF1, ACTR6, ZNF821, ZNF671, TEF, HACD3, FBXO27, FGF9, ZNF563, SLC35F2, KPNA3, FAM90A1, ARMCX1, TTC9B, ZNF569, INTS5, UBE3B, FSD1, EDN3, CASK, DDX24, PACSIN2, SORL1, B4GALNT1, ACTR5, RUNDC3A, MAST3, RNF6, TFAM, PIGS, DPY19L2, GOT1, ESRRA, P4HA3, TUBB4B, GLS2, JAG2, CDIPT, INSYN1, STEEP1, DLK1, KCNG1, URB1, SKA3, KCNJ6, ENO2, KPNB1, ENOX1, CALY, G6PD, WDR24, GDE1, HS6ST3, CCDC87, SEMA6B, GPI, TP53BP1, KCTD2, EFNA2, RBM12, ARHGAP44, SLC25A16, ZNF154, ZGLP1, TUBGCP4, WDR13, PBX3, HSD11B1L, H4C16, STK35, UTP4, MDGA2, CATSPERG, BAHD1, EIF5, KCNAB3, TCERG1L, SYT13, KRTAP5-9, GALNT18, KIF3B, ZNF215, SLC39A6, LMO7, KCNQ2, MEIOB, TMEM266, UCHL3, HYOU1, NOMO1, SNPH, FANCA, CCDC3, SMIM10L2B, SNAP29, RBFA, PNPLA3, USP51, EPN3, DTX1, ARHGEF9, ZNF180, C16orf95
Column: elife-70779-fig8-data2.xlsx-Raw_enrichment_results-Unnamed_353
Caption: of the adjusted p-value of each term. See also Figure 8—source data 1 and **Figure 8—source data 2**  Enrichment results of the genes in the consensus module (colored ‘turquoise’)

Genes (342): PARD6A, GNAS, ASB6, VPS51, MPP3, SYNJ1, REXO5, PPP1R3F, PRDM12, SPTBN2, ASB16, ZNF570, KCNH6, TMEM74B, ABCC8, RASGRP2, FOSB, KATNAL1, BBIP1, KICS2, SPTBN4, OPTN, PARVB, BAG5, P4HA3, DDX21, SOX1, SLC35C1, ZNF57, ZNF587B, FBXW8, DNMT3B, NMT1, CTSA, TMEM229B, CARS1, RPS6KA4, PDZD4, RNFT2, RBM20, MPND, PDXDC1, ZFP1, ACTR6, ALDOC, CDK20, SERP2, TP53BP1, FKBP1A, MYCBP2, PHYHIPL, ZNF667, SULF2, PDK3, NTHL1, TLNRD1, TTLL1, SPRED3, SPOCK2, LRRC4B, ZNF668, CHM, SCYL1, FAM241B, HS3ST4, FAM171A2, SVIP, CCT8, MRM3, PGK1, PTGES3, NIN, EEF1A2, NOP56, PEAK1, TBC1D25, SEH1L, SLC2A14, SCAF1, STK24, TPBGL, EIF2AK4, SPRN, CHRDL2, ANO4, LTK, TEX30, OXGR1, EIF3L, GATD3, CDK8, UBL3, TBC1D13, DESI1, WASF3, ATRNL1, ATP7B, TFAM, STXBP6, FBXO31, TTC39B, JPT1, DIAPH2, ARG2, CCDC144A, IFITM10, ZNF239, B4GALT6, GRIK4, CACNA1G, CLCN5, ADAM21, CCNF, HS3ST3B1, PRDM15, VSTM5, VAMP2, WDR44, RBFA, H2AJ, EIF4G2, HS3ST2, GSPT2, NUP88, SACK1G, L1CAM, ASPG, ASPHD2, PHF20, FAM168A, RTN4RL1, LINGO1, ZSCAN22, RAB14, ARMH4, VAT1, MAPK6, ZNF106, CPAP, RNF24, PRDM10, XYLT2, CKAP2, RPA1, SACK1D, KLK7, TIGD3, DMXL2, BCR, GEMIN7, USP47, HAP1, ABCB9, RALGPS1, VPS11, SENP3, ARMCX5, MOCOS, STRN4, SLC9A7, TSC1, DACT1, NDRG4, GPR179, NSMF, CHUK, EIF1AD, PSMD7, NAALAD2, NKRF, SEZ6L2, FTCD, RPGRIP1L, UTP14A, TMED3, KCNK4, PIK3R2, CIPC, ZDHHC5, CBARP, COCH, LMO7, GSK3A, TRMT61A, AP2B1, PPP2R2D, ZNF830, TSHZ3, INSM1, FBXL16, DNAAF9, TIPE1, MTMR4, GDAP1L1, PRPSAP1, HOMER2, ACOT9, M6PR, MC1R, SPRED1, ZNF287, ADNP2, CCDC177, KCNG2, NCALD, ARMCX2, TIGAR, IDS, TIMM29, CNNM2, SLC9A6, KLF9, PRRT2, DDX24, SYNDIG1L, ZNF821, PSPN, NOP9, SLC2A6, TBKBP1, MAP1A, KISS1R, BMAL1, DDX54, MPP2, KRT81, TOX2, FGF9, KLHL1, GJD2, RIC3, NCBP1, RNF121, HSP90AA1, MEAK7, BMP2, FDX2, HLCS, TMX4, FXYD7, PTPA, DNAJC24, ANAPC7, SLC26A11, WBP11, LIG3, NUDT14, IKBKG, ARHGDIA, SYNGR3, P2RX6, DYRK1A, INPP5J, PLPPR3, LBHD1, TK1, IGFBPL1, SYP, FBXW9, ATP9A, TINCR, MAP2K1, SLC16A2, ZSCAN1, PPP4R4, LRFN1, PIP4K2B, DUT, CSNK1G1, NSDHL, DEGS2, AGTPBP1, HSD11B2, CYB561, TEX29, UBASH3B, KRT8, LONP1, CDK16, SCAI, SLC9A5, CA8, LZTS3, GPRASP2, DYNLT3, EIF5, ZNF559-ZNF177, RNF41, AMER1, BMAL2, REXO1, SPIRE2, ASB12, MISP, OCEL1, CACNA1H, PIP5K1C, CAMK2G, PRSS3, TOMM34, DDX6, NNAT, HSPA14, ALKBH5, PLEKHA1, TP53AIP1, ZNF814, STS, GCHFR, B4GALT5, NMT2, OCRL, ARF3, MARCHF9, TOMM40, MGRN1, DDX10, KNSTRN, CYP27B1, GIT2, SLC35A2, CARM1, ZDHHC21, DCAF4, TERF2, STOML1, KCNA1, CTSF, CCNDBP1, NRSN2, FOXJ2, GID8, CENPV, B3GALT5, TVP23B, SMPD3, WDR45, CDKL1, NOTUM, RCCD1, WDR25, MBTPS1
Column: elife-70779-fig8-data2.xlsx-Raw_enrichment_results-Unnamed_354
Caption: of the adjusted p-value of each term. See also Figure 8—source data 1 and **Figure 8—source data 2**  Enrichment results of the genes in the consensus module (colored ‘turquoise’)

Genes (338): PDE2A, ZNF793, TUBB3, TUNAR, TESC, RANGRF, APOOL, CAPN12, RHOV, RASGRP1, RTL6, BTBD18, BAG5, FLCN, GLYR1, PTHLH, TIMM22, SOX1, LTBP4, FTO, HSDL1, TMX4, KIFBP, NOVA1, USP27X, BTBD10, TOM1L1, CYGB, SELENOV, SLC37A4, DLGAP4, CDH8, SACK1G, DNAJA4, INA, NBR1, ZFP90, SPATC1L, TPSB2, SPRYD3, RPAIN, LASP1, SMARCA4, DDRGK1, TSPAN7, PNMA3, FKRP, NYNRIN, ZNF839, DPAGT1, DPYSL4, ISLR2, CRY2, PGRMC1, LRRC57, ZC3H12B, RTN4RL1, ANAPC7, TTI1, YIPF2, PDE4A, PPTC7, PPIP5K1, ZFAND5, SERGEF, UBE2L5, DCUN1D2, CCDC34, ZDHHC22, STIM1, PRC1, LIG3, TLE5, STXBP1, DOLK, CWF19L1, CLVS1, KLK10, SEPTIN6, LINGO1, UBE2R2, NMT2, XPOT, TM9SF2, ATL1, KLF16, EFNB2, PHYHIPL, SPIN1, MED16, RASGRP2, FAM156A, GABARAPL1, NECAB3, CCDC47, RAB6A, TRIB3, NAB2, DAPK1, PNPLA7, PTGIS, PDK3, EXOSC2, TOR1A, PROSER3, MAP1S, CDIPT, LYSMD2, ADAT1, PRNP, MAP4K2, EFL1, LMO1, PIF1, TBCEL, LTBP2, ZNF335, SUCLA2, SLC35A2, SHROOM2, MRPL10, PTPRS, GDAP1L1, C10orf88, ZNF584, NAPB, CBARP, C2CD4C, CACNA1G, DNAJC5, PIM2, CYP24A1, MED6, ZSCAN29, BAIAP2L2, RAC3, AIRE, TMEM179, FHOD3, SLC25A45, HSPA5, BAHD1, ZSCAN18, TCF25, USP11, LSM12, ATP6V0D1, RPAP1, DAAM1, NPTX1, FBXW8, DKK3, PGM2L1, BOLA2, EIF4ENIF1, GNPTAB, NOB1, MAP1A, WARS1, GSG1L, PITPNM2, MAFG, BSCL2, AP3M1, WNT10B, MEIS2, SGSM2, MATK, RCN1, DIAPH2, FOXJ2, MZT1, MCAT, XRRA1, CTSD, COASY, RAD51AP1, FAM171A1, KCNS1, AKAP10, SPATA2, ACE, SNPH, ALG11, RTN2, FXR2, LDAF1, RAB3A, KCNA5, SLC2A11, CSNK2A3, SLC25A41, GDI1, MPP2, PPP1R3F, IGF1, WASF3, GRB2, TIAM1, ZWILCH, GFRA1, APLP2, RAP2A, MAPK1, TEDC2, G6PC3, JPH3, BRCC3, RASL10B, AZIN1, ADNP2, CNTNAP3, GPR12, TOP6BL, CCDC6, ADAMTSL2, PLD6, PGS1, DYRK1A, SLC25A14, DAB2IP, PPP1R13B, L1CAM, NUDT10, ABHD12B, HSD11B2, MICU1, HSPA14, SMIM17, MEI1, FAM90A1, CHORDC1, IGSF5, ASB6, GLG1, BTBD6, ARG2, AKAP6, MYCBP2, RNMT, TNPO2, MAGEE1, GPRASP1, MAGIX, TFF3, ADAMTS13, PCP4, BEX1, SHOC2, PLPPR3, PKD1, RITA1, STMN3, ABCC1, FGF13, CYP2E1, ATF5, PLCB1, PFAS, ATP8A2, ANKRD27, TLE6, ATRN, ZC4H2, EARS2, FAM24B, USP10, SHANK1, BUB1B, PWWP3A, HEXIM1, MLLT1, WBP11, ASXL3, GDPD1, ZFYVE1, RERG, PCDH19, TTPAL, MEIOC, CLPTM1, CST6, MAMLD1, FLOT2, CDK16, SEMA6B, MN1, CIC, ZNF329, BBIP1, GABPB1, JHY, METTL1, TTC19, RRN3, ZNF814, STK26, SIRPA, PPP1R37, ZNHIT2, TRIM72, OBI1, C11orf87, TOP1, NANS, ESRP2, MINAR1, KCTD13, ATXN7L3, SLC8A3, SNX32, LDOC1, SLC66A2, HSD11B1L, ZNF280B, EDN3, SUGT1, ACTN1, CATSPERZ, CYP27B1, SNAPC3, WASHC2C, KRT18, DNAJC28, BEGAIN, UBE2I, BTBD1, GNB5, SOCS7, SPTBN2, COL13A1, KLHL35, PANX1, PRDM10, FREM1, ZNF426, GNG13, ANKRD52
Column: elife-70779-fig8-data2.xlsx-Raw_enrichment_results-Unnamed_355
Caption: of the adjusted p-value of each term. See also Figure 8—source data 1 and **Figure 8—source data 2**  Enrichment results of the genes in the consensus module (colored ‘turquoise’)

Genes (334): CSNK1G2, CACNA1H, MC1R, DDN, SLC16A7, BEAN1, NALF2, CRABP1, RAI1, SV2B, PRDM15, USP22, PLA2G15, MYPOP, ADNP2, PPP2R5B, CARMIL2, KCNC3, ZFP91, FAM163B, TRAF3, OTUD5, SLC25A23, LAMP5, ZNF540, HLF, UBL4A, CACNB1, ARHGEF17, PTPA, HUNK, SH3GL2, SLC32A1, CENPV, ZNRF1, USP20, BEX1, NUP50, LCTL, BBC3, MED9, HK1, ZNF512B, CCDC91, FBXO21, NDUFA9, WASF3, UBAP2, PGK1, MEIOC, TRIM69, KLHDC4, LRFN3, ADNP, EVPL, C2CD2L, TLE5, ATP6V1C1, CELF4, TTLL12, JOSD1, ADAD2, HSD11B1L, NUDT15, SBK1, EGR2, EPOP, ESRRA, DUS1L, SLC37A1, MXRA7, AR, ZNF711, STK32C, C14orf132, TEX30, MAZ, APMAP, PLK5, KLF5, ARHGAP20, LRRC57, BAIAP3, CD99L2, SPTY2D1, KCNN1, ZFR2, MLLT1, RNF112, IPO5, MAPKAP1, ADAM20, IDH3A, CHRDL2, GPR176, SH2D3C, CDK8, CS, TMLHE, C9orf40, RAB3D, RGS9, MYO5A, CORO2A, TM6SF1, CCDC6, NOMO3, CYP1A1, TTC39B, PHLDA2, CKMT1B, NMT2, UTP14C, SHC3, USP47, GSKIP, G6PC3, PTPRO, STK35, SAMD10, ZNF519, SLC2A6, GNG3, OBI1, AIFM2, ZSCAN18, PPP1R13B, VAT1L, KLK5, TTC9, RTBDN, SBNO1, MLST8, ABCC1, CALHM1, SF3B2, TDRD12, TOR1A, VPS18, PAFAH1B3, GALNT16, WNT8B, RAB26, TIMM29, USP27X, PSTK, SHOC2, MAPK3, TECTA, FKBP1A, GPC3, IGFBP6, CABIN1, CSTF2, CCDC32, CRIP2, TINCR, LHX6, PWWP3A, RDH11, DHRS11, SYP, TAB3, NT5DC3, DMXL2, TMEM255A, CD27, HDAC5, ZNF835, DYRK1B, ZNG1F, CUX2, NALF1, ZNF503, LDOC1, WDR25, JKAMP, HPRT1, TTPAL, GPRIN2, NIN, SPRED1, TRIM66, NDEL1, HSPA12A, PIWIL4, HNRNPL, TSPYL2, R3HDM4, PYDC1, CCDC47, MAP1LC3A, GGH, DUSP3, MAPK8IP1, ADAM11, ADISSP, SLITRK1, M6PR, PARPBP, TCP11L1, PDE4C, C10orf88, DOK5, DNASE1L1, UBFD1, SLC12A5, EEF2K, PNMA6A, RTL1, NGB, SRP54, ARNT2, C11orf68, PLBD2, MAP4K2, ZNF544, C2CD4C, TIMP2, ZNF365, PAK5, SEPTIN6, ATP6AP2, DBNDD1, TMC2, ABR, TMOD2, FAM171A1, RAD51D, SYT12, NKPD1, FIBCD1, HCCS, GEMIN7, VSTM5, PCDH19, HSPH1, TCEAL1, HSPA8, BCR, DGKE, BAIAP2, GGNBP2, GFOD2, PNPO, AARS1, APLP2, GNAO1, DNAAF9, GIT1, ATP6V0C, ADAMTS8, PIM2, SPRYD3, TMEM179, ZNF41, KCTD13, CNMD, RIOX1, DPH1, GNS, VSIG10L, KCNA4, SRXN1, CDH3, NUDT11, PSPN, MYADML2, GNA11, PCNT, CALCA, COCH, SHBG, PCP4, USP12, MICAL2, HYOU1, METTL22, DSN1, FMNL1, CLTC, MNT, EIF2S3B, MCU, NOL4, CAPN1, ZNF132, NEU3, NUDT10, PKIG, CEP170B, PRR14L, TUBGCP4, ACYP1, SHC2, UBE2I, MINDY3, SCYL1, KIAA0513, GART, MTFMT, CDK20, PIN1, GPRASP2, SREBF2, PTPRT, ADRA2A, AFF2, GPN3, CPEB1, MLX, SYCE1, GAS6, HAUS2, NXPH4, XBP1, MAP6, TXNDC16, TOP6BL, ATP9A, RRM1, NUMBL, DISP2, CDKN2D, SLC23A2, ZNF584, PPME1, PITPNM3, CFAP410, ZMYND19, SS18L1, STXBP6, F7, PIGT
Column: elife-70779-fig8-data2.xlsx-Raw_enrichment_results-Unnamed_356
Caption: of the adjusted p-value of each term. See also Figure 8—source data 1 and **Figure 8—source data 2**  Enrichment results of the genes in the consensus module (colored ‘turquoise’)

Genes (341): PLEKHA5, ZNF329, IRF2BPL, GSPT2, SIX4, ARK2C, ANKEF1, HAUS2, DGKZ, NOS1, MED31, HROB, PRR15L, CKS2, SYN1, RUSF1, RPS6KA4, GPR137C, SC5D, DGAT2, C2CD4C, SPIN1, PYGB, ADORA2A, BTBD6, ADAM11, LRRC20, FNDC3A, MED6, PGP, SELENOV, OPRL1, APC2, NUDT11, PACSIN2, CTU2, TFF3, INSC, CARM1, ARHGDIA, CSTF3, STRN3, HINFP, PJA1, PNMA6F, CASKIN1, BAIAP3, BHLHE22, PRPS2, MAP3K9, MADCAM1, SLITRK4, CMIP, GALR2, CEMIP, CKMT1A, MIS18A, ADAMTSL2, GH1, ABHD12B, SGSM1, KNSTRN, SYT15, NDFIP2, VTI1A, AKAP1, CNTNAP1, RIMS4, KCNK15, VN1R1, C1GALT1C1, MAGED2, EGR2, POMT1, AMFR, SMARCA4, CHAC1, HSP90AA1, CHM, LOC102724200, THAP11, MAPRE2, KISS1R, PAFAH1B1, DEPDC5, CHP2, PWWP2B, RHEBL1, ZNF324B, UPF3B, EIF2AK4, GSKIP, EGLN2, OTUD5, GNRH2, MMP24OS, FARSA, SYT12, IGSF22, GPATCH1, NRIP3, NOVA2, SHFL, TDRD9, VPS11, LIG4, JMJD6, TRMT6, FZR1, CACNA1B, RASL11A, PPM1H, ATRN, GRK2, GPR12, SPRING1, ZBTB7A, P4HA3, PTER, RTN1, MINDY3, SLC25A41, MYZAP, NOTUM, TACR2, BLOC1S3, IDS, MEIS3, RAD51, MOSPD1, GGNBP2, LMAN1L, RBFOX3, PIK3R2, FOXK2, SCRT2, OPCML, TTC9C, LRRC4B, NAP1L3, FGD1, FAM171A1, AAGAB, FAM174B, CHST15, RASGRP1, ELK1, ZNF689, SLX9, MYH10, TANGO6, SLC47A1, AKAP10, EIF1AD, SSBP4, CBLN4, FHIP1B, SLC25A45, ADRA2A, FRY, PRH1, HPRT1, ARL14EP, ZFP90, ZNF780A, VAMP1, KCNG1, FAM168A, SAMM50, PDCD7, CCDC144A, ASB6, SACK1D, GID4, CCDC86, BMAL1, UCHL3, ZNF630, KLF16, SLC2A11, SNX32, EFTUD2, TEDC1, KCNMA1, RIC8A, KSR2, PANK2, WASF3, DNAJA4, R3HDM2, BLCAP, HDAC5, NOMO3, CHRNA3, SIRAL2, MAGED4B, PRRT2, GSE1, SHF, TIMM8A, SIK2, SNAPC3, ACTN1, PDYN, PPP1R37, CORO6, HIF1AN, DOC2A, CASK, LANCL3, RAB9B, LIN52, CDH22, TAFA2, RAB39B, LONP1, INSM2, IGF1, DLG3, SHC2, GPR107, AMN, DLK1, USP20, ASB16, SAFB, BTBD2, UBAP1, PSPN, GALNT8, MYG1, CARS1, KCND1, PDZD8, PIP4K2B, CMTM4, LYSMD2, PARD6A, ACOT8, GABBR2, BTBD1, NEURL1, SYNE4, XRRA1, RRAGA, TRPM2, SLC5A3, KCNJ12, CACNG4, DDX55, SGSM2, DBH, PACS1, ZNF534, RASL10A, VRK1, EFNB2, ZSCAN2, TOM1L2, TPBGL, PRRG3, SLITRK5, TUBB3, CARNMT1, TMTC1, ST8SIA1, FAM216A, SESN3, AHNAK2, CDCA5, PSTK, UNKL, PCDH8, USP10, SLC37A1, CDR2, AHSA1, LEO1, TP53BP1, MEGF8, ADPRHL1, PRR4, HSP90B1, IL17RA, CKAP2, WDR4, PGAP3, SLC43A2, CLMP, CSTF2, RBM18, MRM1, SLC25A32, ZFP1, NOG, KLK7, PLPPR2, CCNDBP1, MAP3K14, GABARAPL1, TBC1D30, ZNF132, BRAP, LSM12, ZFP64, HRH3, BEX1, PBX3, FASN, EFNB3, ADAMTS8, SRSF6, ESCO1, NOP56, PANX1, ST3GAL2, SPRY3, TPSB2, PRDM15, GNA11, DKK3, DOC2B, TMEM186, CACNA1F, MRPS16, B3GLCT, PLEKHD1, ERVK3-1, PDPK1, PTRH2, NRBF2, STK24, EIF3C, NPTXR, CDYL2, MIP, CDC25B, CHAMP1, CLEC4G, GDI1, ST6GALNAC6
Column: elife-70779-fig8-data2.xlsx-Raw_enrichment_results-Unnamed_357
Caption: of the adjusted p-value of each term. See also Figure 8—source data 1 and **Figure 8—source data 2**  Enrichment results of the genes in the consensus module (colored ‘turquoise’)

Paper: PMC9005191 (part 39 of 167)
